Paper: PMC13656558
Gene lists read by software from the paper's tables and supplementary files (Rummagene). Names were converted to human gene symbols, whatever the organism studied; row order is not kept.

Column: v1.xml-Table_2-Gene_Name
Genes (14): ALDOA, ENO1, GAPDH, GFM1, HMOX1, LDHB, MRPL15, MRPL3, MRPS27, MRPS5, PDHA1, PDK1, PFKL, PGK1

Column: mmc1.xlsx-149_DAPs-Gene_Name
Genes (142): ACSS2, ALDH4A1, ALDOA, ANAPC10, ANKRD1, ARMC8, ARMCX3, ART3, AUH, BDH1, C9, CAPN7, CASQ2, CD58, CDC123, CDK5RAP3, CLPP, CLUH, CLYBL, CNDP2, CNOT4, CNOT9, COA7, COASY, COLGALT1, COMMD4, COMTD1, CRPPA, CSTF2T, CYB5R1, D2HGDH, DDX39A, DKK2, DPYSL3, DYNC1I2, EIF3B, EMC4, ENO1, EPHX1, ERBIN, ERGIC1, ERI3, ESYT2, FLNC, FLOT2, FNTA, GAA, GAPDH, GAPDHS, GARS1, GATD1, GFM1, GGCT, GMPPA, GRHPR, H1-4, HDAC6, HMOX1, HSPA12A, HTRA2, IDE, ILF3, ILK, ITGAV, KIF1B, LAMP2, LDHB, LMF1, LRRFIP2, MAPKAPK3, MMUT, MRPL15, MRPL3, MRPS27, MRPS5, MT-ND1, MTARC2, MTM1, MTMR6, MTX2, MYBBP1A, MYL6B, MYOM3, MYOZ2, NDE1, NDRG3, NEB, NHLRC1, NOP56, NRAP, NT5C2, OSBPL1A, OSBPL9, PALMD, PDCD10, PDHA1, PDK1, PEX5, PFKL, PGK1, PGLS, PGPEP1, PICALM, PLG, POLR2G, PRPF19, PTGIS, RETREG1, ROCK2, RP2, RRAD, RRAS2, SCAMP3, SCFD2, SELENOF, SLC25A1, SLC25A12, SLC25A20, SMAD3, SMU1, SNRNP200, SNRPG, SNTA1, SPCS1, SPR, STOM, TANGO2, THG1L, TLN2, TMED1, TMEM256, TOM1, TRAP1, TSFM, TSLIG3A, TTLL12, UAP1, UROD, USP7, VPS13C, XIRP2, XPO1
